Source: Rummagene, which extracts columns of genes from supplementary tables. Genes are given as human symbols even where the study used another organism, and not in the table's order.

Genes (7): COL11A1, PLEKHA7, GLIS3, CHAT, FERMT2, ABCC5, EPDR1
Column: CN-16-933.nxml--Unnamed_0
Caption: **2**  Primary angle closure glaucoma candidate genes identified from genome-wide association studiesABCC5CHATCOL11A1DPM2-FAM102AEPDR1FERMT2GLIS3PCMTD1-ST18PLEKHA7

Paper: PMC6120117
